Gene lists read by software from the paper's tables and supplementary files (Rummagene). Names were converted to human gene symbols, whatever the organism studied; row order is not kept.

Genes (12): SOX9, MMP3, MMP13, GATA4, CDKN2A, TP53, COL2A1, APOD, ADAMTS4, IL6, GNB2, ZDHHC11
Column: 43587_2025_968_MOESM1_ESM.pdf-2-Antibodies

Genes (23): ZDHHC14, ZDHHC24, ZDHHC11, ZDHHC13, ZDHHC16, ZDHHC21, ZDHHC22, ZDHHC2, ZDHHC9, ZDHHC19, ZDHHC23, ZDHHC1, ZDHHC18, ZDHHC20, ZDHHC15, ZDHHC17, ZDHHC7, ZDHHC5, ZDHHC12, ZDHHC4, ZDHHC3, ZDHHC8, ZDHHC6
Column: 43587_2025_968_MOESM4_ESM.xlsx-Fig_1b-Fig_1b

Genes (7): TP53, IL6, SOX9, APOD, COL2A1, ADAMTS4, MMP3
Column: 43587_2025_968_MOESM9_ESM.xlsx-Fig_5f-Fig_5f; 43587_2025_968_MOESM23_ESM.xlsx-Fig_S6a-Fig_S6a

Genes (7): IL6, TP53, ZDHHC11, MMP3, COL2A1, ADAMTS4, SOX9
Column: 43587_2025_968_MOESM17_ESM.xlsx-Fig_S2a-Fig_S2a; 43587_2025_968_MOESM17_ESM.xlsx-Fig_S2l-Fig_S2l

Paper: PMC12618239
